Paper: PMC8577023
Gene lists read by software from the paper's tables and supplementary files (Rummagene). Names were converted to human gene symbols, whatever the organism studied; row order is not kept.

Column: 12951_2021_Article_1092.nxml--Unnamed_0
Caption: the DoE physicochemical characterization and the entrapment efficiency of TH-NPs are shown in Table **1**  Values of the 23 + star central composite factorial design, parameters, and responsesTHFactorial pointsF1F2F3F4F5F6F7F8Axial pointsF9F10F11F12F13F14Central pointsF15F16
Genes (11): ATP5PF, F10, F11, F12, F2, F3, F5, F7, F8, F9, TH
